Paper: PMC12562912
Source: Rummagene, which extracts columns of genes from supplementary tables. Genes are given as human symbols even where the study used another organism, and not in the table's order.

Column: cancers-17-03338.nxml-Table_1-Gene_s
Genes (13): ADRA2A, APOA2, AVPR2, GATA2, GJB2, HNF1A, IDH1, MAPK7, MTHFR, PERM1, SMPD1, SYCP3, TP53
